Paper: PMC7169429
Source: Rummagene, which extracts columns of genes from supplementary tables. Genes are given as human symbols even where the study used another organism, and not in the table's order.

Column: fonc-10-00442.nxml--Gene_Symbol
Caption: further validation studies included TAOK1, SUV420H1, ERBB3, FADS2, FJX1, TF, ZYG11B, NF1, and CUL3 (**Table 4**)  Filtered list of genes with enrichment in vemurafenib resistant cellsCUL3NF1TFFJX1FADS2ZYG11BERBB3SUV420H1TAOK1
Genes (9): FADS2, ERBB3, TAOK1, KMT5B, ZYG11B, TF, NF1, CUL3, FJX1
